Paper: PMC6687717
Gene lists read by software from the paper's tables and supplementary files (Rummagene). Names were converted to human gene symbols, whatever the organism studied; row order is not kept.

Column: 41467_2019_11396_MOESM4_ESM.xls-Fig_4c-Unnamed_31
Caption: The source data underlying Figs. **1a**  Source Data
Genes (16): BCL6, FOXP3, GATA3, GNLY, IFNG, IL10, IL12A, IL13, IL17A, IL2, RORC, RUNX1, RUNX3, TBX21, TGFB1, TNF
